Paper: PMC6436952
Gene lists read by software from the paper's tables and supplementary files (Rummagene). Names were converted to human gene symbols, whatever the organism studied; row order is not kept.

Column: DialoguesClinNeurosci-20-267.nxml--Genes
Caption: Pathways and genes underlying microcephaly (MIC) and megalencephaly (MEG)MCPH1ASPMWDR62CD-K5RAP2CASC5CENPJSASS6**STILCEP152CEP63**NDE1NINPCNTBUB1BCENPEKIF5CKIF2AKIF11KIF14TUBA1ATUBG1TUBB2BTBCDPOC1AZNF335CITNCAPD2NCAPD3NCAPH**KATNB1CEP135CENPFCHAMP1NCAPHORC1ORC4ORC6CDT1CDC6GMNNCDC45ATRATRIPRBBP8NBNRAD50MRE11APNKPBRCA1BRCA2LIG4NHEJ1DDX11PHC1DNA2XRCC2XRCC4RECQL3DONSONSTAMBPCDK6ANKLE2MFSD2AWDFY3**COPB2**PIK3 CAPTENPIK3R2MTORCCND2RHEBSTRADA (LYK5)DEPDC5AKT3***TSC1/TSC2NSD1***EEDDNMT3AEZH2MYCN***MED12NFIXSETD2NF1SPRED1HRASBRAF, MAP2K1, MAP2K2, KRASPTPN11, SOS1, RAF1, KRAS, BRAF, SHOC2, NRAS, MAP2K1RIN2RAB39FGFR3ROR2GPC3NOTCH2NL***PTCH1KIF7GLI3OFD1RTTNBRWD3
Genes (90): NSD1 KIF11 ASPM STIL KIF14 RBBP8 MFSD2A NIN NDE1 CENPF GMNN MCPH1 NCAPH XRCC4 CEP152 SETD2 DONSON TUBB2B CPAP STAMBP WDR62 WDFY3 NBN DEPDC5 CDK6 MED12 CHAMP1 CCND2 GLI3 GPC3 PTCH1 KIF7 NCAPD3 ROR2 KIF5C KATNB1 DNA2 NF1 DDX11 CDC6 BUB1B KIF2A RTTN TUBG1 ORC1 EED TUBA1A PTEN ATRIP ANKLE2 CDT1 AKT3 CIT EZH2 CEP135 TBCD PHC1 CEP63 ORC4 ATR SASS6 FGFR3 BRWD3 ZNF335 HRAS PIK3R2 ORC6 NHEJ1 XRCC2 NCAPD2 COPB2 OFD1 CENPE POC1A PCNT KNL1 RIN2 SPRED1 BRCA2 MYCN LIG4 RAD50 PNKP DNMT3A BRCA1 MRE11 MTOR RHEB CDC45 NFIX
